Gene lists read by software from the paper's tables and supplementary files (Rummagene). Names were converted to human gene symbols, whatever the organism studied; row order is not kept.

Genes (8): ACLY, ACSL1, APOE, CLTC, EGR1, FASN, RPL13A, SCD
Column: Table1.xlsx-Sheet1-Gene_name

Paper: PMC11754264
